Gene lists read by software from the paper's tables and supplementary files (Rummagene). Names were converted to human gene symbols, whatever the organism studied; row order is not kept.

Genes (26): ABI1 ANG APOC4 BTD CFHR5 DPY19L1 ECM1 GRB2 HBA1 HBG1 HSPE1 LCAT MBL2 MGP PCYOX1 PRDX5 PRKCSH PSMA7 RAB5C RBP4 RHOF RNASE4 STIM1 TFPI UBC ZC3HAV1L
Column: JEV2-14-e70089.nxml-TABLE_1-Gene_names

Genes (153): ABI1 ADAM10 ADD2 AHSG ANG ANGPTL6 ANXA2 ANXA7 APMAP APOB APOC1 APOC4 APOE APOH APOL1 APOM ARF1 ARHGDIB ASAP1 ATP2A2 ATRN AZGP1 BLVRB BTD C1S C2 C3 C5 C6 C7 C8B CAP1 CCT8 CD151 CDSN CFB CFH CFHR3 CFHR5 CFI CFL1 CFP CHMP4A COL6A3 COLEC11 CP CPN2 CTSD DBN1 DPY19L1 DPYSL2 DSG1 ECM1 EFEMP1 EPB41 EXOC3L4 F13A1 FCGBP FCN2 FCN3 FERMT3 FHL1 FN1 GAS2L1 GNA13 GRB2 GSTO1 HBA1 HBB HBG1 HLA-A HP HPSE HSPE1 HSPG2 IGFALS IGFBP3 ITIH1 JUP KLKB1 KNG1 KRT1 LBP LCAT LDHA LDHB LGALS3BP LIMD2 LMNA LPA LPL LTBP1 LTBP2 LTF LUM MASP2 MBL2 MDH1 MGP MICAL1 ORM1 PARVB PCYOX1 PDLIM1 PFN1 PIGR PKP1 PLTP PLXDC2 PPIA PRDX2 PRDX5 PRDX6 PRKAR1A PRKCB PRKCSH PSMA3 PSMA7 PTBP1 PZP RAB1A RAB5C RAB6B RAP1B RASA3 RBP4 RHOF RNASE4 RPS7 RSU1 SAA2-SAA4 SERPINA3 SERPIND1 SERPING1 SLC29A1 SLK SNCA SPRR1A SPTA1 STIM1 STX11 STXBP2 TF TFPI TFRC UBAP2L UBASH3B UBC WBP2 WDR44 YWHAE YWHAZ ZC3HAV1L
Column: JEV2-14-e70089-s003.xlsx-Total_BC_cancer_vs_normal-Total_BC

Genes (58): AHSG ANPEP APOB APOC4 APOE APOM C3 CCL5 CD14 CFH CFHR3 CHMP4A CTSD DBN1 DPY19L1 ECM1 EXOC3L4 F13A1 F8 FCN2 FHL1 FN1 GAS2L1 HABP2 HBA1 HP HPSE HSPE1 IGFBP3 KNG1 LCAT LIMD2 LMNA LPA LPL MASP2 MBL2 MGP PABPC1 PCYOX1 PF4 PKP1 PRKCSH PTGDS RAB5C RBP4 RHOF RNASE4 RPS7 SAA2-SAA4 SEMG1 SPRR1A SYNCRIP TMSB4X TMX1 UBAP2L UBASH3B WBP2
Column: JEV2-14-e70089-s003.xlsx-Luminal_cancer_vs_normal-Luminal

Genes (193): AARS1 ABI1 ACTR3 ADAM10 ANK1 ANXA2 APMAP APOB APOC1 APOC4 APOE APOM APRT ARAP1 ARG1 ARHGAP45 ARHGDIB ARPC4-TTLL3 ASAP1 ATP2C1 BTD C3 C4BPA C4BPB C7 C8B CALD1 CAP1 CCT4 CD151 CD47 CD55 CFH CFHR3 CFHR5 CFI CFL1 CFP CHMP4A CLEC1B CLIP2 CLTA CMTM6 CNDP2 COTL1 CP CPN2 CTSD DAAM1 DARS1 DCTN3 DIAPH1 DOK2 DSC1 DSG1 DSP ECM1 EEF1B2 EFEMP1 EIF5A EPB41 F13A1 FCGBP FCN2 FERMT3 FHL1 FYB1 GDI2 GGT1 GNA13 GNAQ GNAZ GNB1 GNG5 GP1BA GP1BB GP5 GRB2 H1-5 HBA1 HLA-A HP HSP90AA1 HSP90AB1 HSPA6 HSPA8 HSPB1 HSPE1 HUWE1 IGFBP3 ILK INF2 ITGA2 ITGA6 ITGB3 ITGB6 ITIH1 JAM3 JUP KLKB1 KNG1 KPNB1 KRT1 LASP1 LCAT LDHA LDHB LGALSL LIMS1 LMNA LPL LTBP2 LTF LUM LYN MAPRE2 MBL2 MDH1 MGP MPP1 MTHFD1 NIBAN1 PARK7 PCMT1 PCSK9 PCYOX1 PDLIM1 PFDN2 PFN1 PGK1 PGRMC1 PIGR PKP1 PLEKHF1 PPBP PPIA PRDX2 PRDX5 PRDX6 PRKACB PRKCB PRKCSH PROS1 PSMA7 PSME1 PTPN12 PYGB PZP RAB10 RAB1A RAB21 RAB5C RAP1B RAP1GAP2 RARRES2 RASA3 RASGRP2 RBP4 RHOF RNASE4 RPS7 RSU1 SERPINA3 SERPINB9 SERPIND1 SERPING1 SFN SH3BGRL3 SH3GL1 SKAP2 SLK SNAP23 SNCA SPTA1 SPTB SRC STIM1 STX11 STXBP2 TFPI TFRC TUBA4A TUBA8 TWF2 UBC VCL VPS28 WBP2 WDR44 YWHAE YWHAG YWHAZ ZC3HAV1L
Column: JEV2-14-e70089-s003.xlsx-HER2_cancer_vs_normal-HER2

Genes (161): A1BG A2M ABI1 ADAM10 ADD2 AFM AMBP ANG ANGPTL6 ANO6 ANPEP ANXA5 APCS APMAP APOA1 APOA4 APOB APOC4 APOD APOE APOH APOL1 APOM ARF1 ARL6IP5 ASAP1 ATP2A2 ATRN AZGP1 BLVRB BTD C1S C2 C3 C4BPA C5 C6 C7 C8A C8B C9 CCT8 CDH5 CDSN CFB CFH CFHR3 CFHR5 CFI CFP CHMP4A COL1A1 COL1A2 COL6A3 CP CPN2 CRIP1 CTSD CXCL12 DBN1 DPY19L1 DPYSL2 DSG1 ECM1 EFEMP1 EPB41 EXOC3L4 FCGBP FCN2 FCN3 FN1 G6PD GAS2L1 GC GNAQ GRB2 GSTO1 H1-5 HBA1 HBB HBG1 HLA-A HPX HSPE1 HSPG2 IGFALS IGFBP3 IGFBP5 IGLL5 ITIH1 ITIH3 JUP KLKB1 KNG1 KRT1 LCAT LGALS3BP LIMD2 LMNA LPA LPL LRG1 LTBP1 LTBP2 LTF LUM MBL2 MGP MST1 NPNT ORM1 PAM PCSK9 PCYOX1 PDLIM1 PIGR PLTP PLXDC2 PRDX2 PRDX5 PRKACB PRKAR1A PRKCSH PROS1 PSMA1 PSMA3 PSMA7 PTBP1 PZP RAB5C RAB6B RBP4 RHOC RHOF RNASE4 RPS7 RSU1 SAA2-SAA4 SERPINA1 SERPINA3 SERPINA5 SERPINA7 SERPIND1 SERPINF1 SERPING1 SLC29A1 SLMAP SNAP23 STIM1 TF TFPI TFRC TGFBI TMSB4X TSPAN14 UBAP2L UBASH3B UBC VTN WDR44 ZC3HAV1L
Column: JEV2-14-e70089-s003.xlsx-TNBC_cancer_vs_normal-TNBC

Genes (18): ADD2 COLEC11 CTSD ECM1 HBA1 HNRNPK HSPE1 LCAT MBL2 MYLK NAPG PCYOX1 PF4 PRKCSH RHOF RNASE4 UBC YWHAQ
Column: JEV2-14-e70089-s003.xlsx-Total_BC_recur_vs_no_recur-Total_BC

Genes (255): ABHD16A ABI1 ACADVL ACO2 ACTB ACTN1 ADD2 AHCY AK2 AK3 ALOX12 ANO6 AP1G1 APOC4 ARAP1 ARHGAP45 ARHGAP6 ARL8B ARPC2 ATP1A1 ATP2A2 ATP2A3 ATP2C1 ATP5F1A ATP5ME ATP5PD BCAP31 BIN2 BTD C8B CALD1 CALR CANX CAPZA2 CASS4 CAVIN2 CCL5 CCT3 CCT5 CCT6A CCT7 CCT8 CD109 CD36 CDC42 CDH5 CFH CFHR3 CFHR5 CHMP4B CKAP5 CLTA CLTC CMIP CMTM6 CNN2 COMT COPA COPB2 CORO1A CORO1B COX4I1 CS CTSD CTTN CUL3 CYB5R3 CYFIP1 DBN1 DBNL DCTN1 DCTN2 DCTN3 DDOST DNM1L DOK3 DPY19L1 ECE1 ECH1 ECM1 EEF1B2 EHD1 EIF5A EMD EMILIN1 F11R FASN FCGR2A FCN2 FCN3 FLII FLNA G6PD GAS2L1 GMPPB GNAI2 GNAQ GPD2 GUCY1B1 HADH HADHA HADHB HK1 HPSE HSPA5 HSPA8 HSPD1 HSPE1 HSPE1-MOB4 IDH2 INF2 IQGAP2 ITGA2B ITGB3 ITPR1 ITPRID2 KLC1 KPLCE KPNB1 KRT1 LCAT LIMS1 LMAN2 LPA LRBA LRRFIP2 LSR LTBP1 LYN MAGED2 MAVS MBL2 MDH2 ME2 MMRN1 MSN MT-CO2 MTHFD1 MYADM MYH9 MYL1 MYL6 MYL9 NAPG NAPRT NBEAL2 NCKIPSD NEXN NME1-NME2 NNT PCBP1 PCK2 PCMT1 PCYOX1 PDE5A PDHB PDIA3 PDLIM1 PECAM1 PFDN2 PHB1 PKHD1L1 PLEC PLEKHO2 PLXDC2 PPIF PPP1R12A PRKAA1 PRKAR1A PRKCA PRKCSH PROS1 PSMA5 PSTPIP2 PTGS1 PTPN12 PTPN6 PTPRJ PYGB RAB10 RAB27B RAB5C RAB8A RBP4 RER1 RHOF RNASE4 ROCK2 RPN1 RPS10 RTN1 RTN4 S100A6 SACM1L SAR1A SCAMP2 SCARF1 SDCBP SEC22B SELP SH3GL1 SLC16A3 SLC25A3 SLC25A5 SLC2A3 SNAP23 SNAP29 SOD2 SPTAN1 SPTBN1 STAT5A STIM1 STK24 STX11 STX7 TAGLN2 TARS1 TBXAS1 TFRC THBS1 TJP2 TLN1 TMEM109 TMEM63A TMSB4X TMX1 TOR4A TPM1 TPM3 TPM4 TPT1 TTYH3 TUBA1B TUBA3E TUBA8 TUBB4B UBA7 UBASH3B UNC13D UNC45A UQCRC1 VASP VDAC1 VDAC2 VDAC3 VIM VPS28 VPS35 VWF WASF2 YWHAH ZC3HAV1L ZMPSTE24 ZNF185 ZYX
Column: JEV2-14-e70089-s003.xlsx-Luminal_recur_vs_no_recur-Luminal

Genes (228): AARS1 ACTN1 ACTR1A ADAM10 ADCY6 AHCY ALAD AP2B1 AP2M1 APOA5 APOB APOC1 APOC3 APOC4 APOD APOE APOH APOL1 APOM ARHGAP1 ARHGAP45 ARHGDIB ARPC2 ARPC3 ARPC4-TTLL3 ATL3 ATP2C1 ATP5F1C BIN2 C1QB C2 C3 C4BPA C4BPB C5 C6 CALCOCO1 CALR CAP1 CAPNS1 CAPZA1 CAPZB CASP3 CASS4 CAVIN2 CCL18 CD109 CD36 CDC42 CDC42BPB CDH1 CDH13 CFI CFL1 CHCHD3 CHMP4A CKAP5 CLIC1 CLINT1 CLIP2 CNST COMT COPA COPS7B CORO1A CORO1B CP CPB2 CPN2 CRIP1 CS CSK CTTN CYFIP1 DAAM1 DCTN2 DCTN3 DEFA1 DIAPH1 DLD DNM1L DOK3 DSG1 EEF1B2 EEF2 EIF5A ENO1 F11R FAH FERMT3 FLII FYB1 GANAB GC GDI2 GLO1 GNA13 GNAQ GP5 GP9 GPX1 GSR GUCY1B1 HLA-B HNRNPK HPSE HPX HSP90AA1 HYOU1 IGFBP3 IGFBP5 ILK IQGAP2 ITGA2B ITGA6 ITGB3 ITIH4 ITPR3 KPNB1 KPRP LDHA LDHB LGALS3BP LGALSL LOX LOXL1 LPA LRG1 LY6G6F LYN M6PR MAGED2 MAPRE2 MASP1 MBL2 MDH1 MDH2 ME2 MGP MYLK NCKIPSD NME1-NME2 NNT ORM2 PAM PARK7 PARVB PCK2 PCMT1 PCSK9 PDE5A PDGFD PECAM1 PFN1 PGK1 PGM1 PKHD1L1 PKM PLA2G7 PLEK PLG PLXNB3 PPBP PPIB PRDX6 PRKAA1 PRKCB PROS1 PSMA6 PSTPIP2 PTPN12 PTPN6 RAB11B RAB7A RAB8A RASA3 RBP4 RHOF RHOG RSU1 SAA2-SAA4 SAR1A SELP SERPINA1 SERPINF2 SERPINH1 SH3GL1 SLC16A3 SLK SNAP23 SPTBN1 SRC ST6GAL1 STK24 STX11 STXBP2 SYTL4 TAGLN2 TALDO1 TF TGFBI TJP2 TLN1 TMOD3 TOR4A TPI1 TPT1 TSPAN14 TUBA8 TWF2 TYMP UBA1 UBA7 UBC UBE2L3 UNC13D UQCRB VAPA VCAN VCL VSIR WBP2 WDR1 YWHAH YWHAQ YWHAZ ZC3HAV1L ZYX
Column: JEV2-14-e70089-s003.xlsx-HER2_recur_vs_no_recur-HER2

Genes (189): ACTR3 AHCY ANG ANGPTL6 ANK1 ANO6 AP2B1 AP2M1 APOM ARAP1 ARHGAP6 ARHGEF2 ARPC1B ARPC2 ARPC4-TTLL3 ATL3 ATP1A1 ATP2A3 ATP5F1B ATP5F1C ATP6V1A ATP8A1 BCAP29 BIN2 BMP1 BTD CALD1 CANX CAPZA2 CASS4 CAVIN2 CCL18 CD47 CD55 CD58 CDH13 CDS2 CFD CHMP1A CLEC1B CLTC CMTM6 CNDP2 CNST CPN2 CRACD CS CTBS CYB5R3 CYBC1 CYFIP1 DBNL DCTN1 DCTN2 DNAJB11 DNAJC3 DOK3 DSG1 DYNC1H1 ECH1 EFEMP1 EIF4G1 EMD F11R F13A1 F8 FH FHL1 FLNA GGT1 GNA13 GNAQ GNB1 GP1BA GP1BB GP5 GPD2 GSTO1 GUCY1A1 HADH HBA1 HLA-A HNRNPK HSPA1B HSPA8 HTT HYOU1 INPP5A IQGAP2 ITGA2B ITGA6 ITGB1 ITGB3 ITIH3 ITPRID2 KLKB1 KPNB1 LMAN1 LOX LRBA LTBP2 LY6G6F LYN MASP2 MBL2 MBNL1 MDH1 MGP MLEC MYH9 MYL12A MYL6 MYL9 MYLK NBEAL2 NEXN NIBAN1 NID1 NME1-NME2 NNT NPNT PARVB PCYOX1 PDE5A PDHB PDIA3 PDLIM1 PECAM1 PFDN2 PPP2CB PRKCA PSMA1 PSMA6 PSMA7 PSMD13 PSME1 PTPN12 PTPN6 RAB10 RAB11B RAB13 RAB14 RAB1A RAB27B RAB32 RAB5C RARRES2 ROCK2 RTN3 RUVBL2 SACM1L SEC22B SELP SH3GL1 SLAIN2 SLC14A1 SLC16A3 SNAP23 SNAP29 SPTBN1 SRC STIM1 STIP1 STXBP2 TBXAS1 TFRC TNPO2 TPM4 TPT1 TUBA1B TUBA3E TUBA4A TUBA8 TUBB4B UBA7 UNC45A UQCRB UQCRC1 UTS2 VASP VPS28 VPS35 WASF2 YWHAE YWHAG YWHAH YWHAQ YWHAZ ZC3HAV1L
Column: JEV2-14-e70089-s003.xlsx-TNBC_recur_vs_no_recur-TNBC

Paper: PMC12183389
